Paper: PMC11682245
Gene lists read by software from the paper's tables and supplementary files (Rummagene). Names were converted to human gene symbols, whatever the organism studied; row order is not kept.

Column: 41598_2024_Article_83307.nxml-Table_3-Functions
Genes (7): F3, ATP5PF, F8, F9, F7, F2, F5
